Source: Rummagene, which extracts columns of genes from supplementary tables. Genes are given as human symbols even where the study used another organism, and not in the table's order.

Genes (211): CFH, ARL4C, GJA1, PDGFRL, CCN1, NPTX2, CTHRC1, CCDC80, VGLL3, CPE, PLAT, EFEMP2, FERMT2, CCN2, OGN, ALDH1A1, FRMD6, CYBRD1, SFRP2, COLEC12, C1S, PRRX1, PDGFC, CLCA1, COL10A1, COL6A2, PKD2, RAB31, FBN1, LCN2, GPX8, SERPINF1, MMP11, FBLN2, S100A2, PHACTR3, AMIGO2, C5AR1, PDGFRB, HSPB1, ZNF521, CASP1, SFTA2, LOXL1, VCAN, ZFPM2, PLN, TGFB2, ADAM12, PLPP4, COL3A1, ID1, SELENBP1, EPYC, SULF2, TMEM47, GSDME, HMCN1, LGALS1, TUBB6, EFEMP1, ITGB5, ASRGL1, OLFML2B, CAVIN3, MRC1, ISLR, FNDC1, TMEM119, CRISPLD1, SLC16A4, SNAI2, SHISA2, SPINK4, CYP1B1, NCF2, ST6GALNAC1, SLC2A3, TIMP3, LUM, GLT8D2, POSTN, CDH11, DMBT1, TMEM45A, RETNLB, ALOX5AP, GREM1, COX7A1, ACTA2, NAP1L3, CCL18, L1TD1, GAS1, IFIT1, MMP7, AEBP1, JCHAIN, SYNC, PBK, FCGBP, SPP1, SULF1, HTRA1, KRT80, SERPING1, CLDN3, OLFML1, APOD, GZMA, TWIST1, TIMP2, SLIT2, TNFAIP6, MGP, SLC2A10, S100A4, FLNA, ASPN, MXRA5, PIP4P2, ARMCX2, MFAP2, VIM, MXRA8, GFPT2, FAP, SPOCK1, NDN, GPNMB, AKAP12, C1R, ITGBL1, INHBA, FIBIN, KRT23, MATN3, THY1, TGFB1I1, PIGR, IBSP, COMP, ZCCHC24, NOX4, IGFBP6, PMEPA1, SRPX, TREM1, EPDR1, SUGCT, SCRN1, COL11A1, CLIC3, ELAPOR1, C11orf96, DEFA5, ZNF532, GLIS2, COL8A1, THBS2, EDNRA, CTSK, PLXDC2, HP, HEPACAM2, RAI14, GEM, SFRP4, DUOX2, NEXN, TIMP1, NXN, SDC2, COL6A3, COL5A2, SPARC, REG1A, GPC6, COL4A1, ITLN1, MUC2, COL15A1, ADGRG7, MSLN, AHNAK2, TGFBR2, LY96, OLR1, REG3A, ADTRP, TNFSF4, MMP9, COL5A1, OMD, COL1A2, CYS1, CLEC5A, SLITRK6, TAGLN, EMILIN1, BCAT1, BGN, LOX, CYP4X1, PCOLCE, PXDN, EREG, TCEAL7, ARMCX1, MFAP5, MEIS2
Column: 41598_2025_93081_MOESM1_ESM.xlsx-Tumor_biological_processes-Table_S1_Tumor_biological_processes

Paper: PMC11914080
